Paper: PMC6499833 (part 2 of 5)
Source: Rummagene, which extracts columns of genes from supplementary tables. Genes are given as human symbols even where the study used another organism, and not in the table's order.

Column: 42003_2019_391_MOESM11_ESM.xlsx-SE_motif_enrichment_pval-Unnamed_0; 42003_2019_391_MOESM11_ESM.xlsx-RI_motif_enrichment_pval-Unnamed_0; 42003_2019_391_MOESM11_ESM.xlsx-SE_motif_frequency-Unnamed_0; 42003_2019_391_MOESM11_ESM.xlsx-RI_motif_frequency-Unnamed_0
Caption: of retained introns for events with monotonically decreasing responses (Fig. 4a, b, Supplementary Data **8**)  Supplementary Data 8
Genes (45): A1CF, ACO1, CNOT4, DAZAP1, EIF2S1, EIF4B, FMR1, FXR1, FXR2, G3BP2, HNRNPC, HNRNPCL1, HNRNPDL, IGF2BP1, IGF2BP2, IGF2BP3, KHDRBS1, KHDRBS2, KHDRBS3, MATR3, NONO, PABPC5, QKI, RALY, RBM28, RBM41, RBM42, RBM45, RBM5, RBM6, RBM8A, SART3, SF3B4, SNRNP70, SRSF1, SRSF3, SRSF7, SRSF9, TARDBP, TIA1, U2AF2, YTHDC1, ZC3H10, ZCRB1, ZNF638

Column: 42003_2019_391_MOESM15_ESM.xlsx-comparison_of_siRNA_expts-Gene_list_for_Supplementary_Figure
Caption: our dataset and where available, global RNA-seq from EIF4A3 knockdown previously published (Supplementary Data **12**)  Supplementary Data 12
Genes (1220): AADAT, AARSD1, AASS, ABCA8, ABCB6, ABCC1, ABCC5, ABCC8, ABCG1, ACAD10, ACADM, ACAP1, ACCS, ACP6, ACSS2, ACTR5, ACVR1, ADAM22, ADAMTSL3, ADAP2, ADCK5, ADD1, ADGRA2, ADGRG2, ADSS1, AFMID, AGBL3, AGGF1, AGO3, AGTRAP, AHI1, AKAP7, AKNA, AKT1S1, ALAS1, ALG12, ALG3, ALKBH6, ALPK1, AMACR, AMH, AMOTL2, ANAPC15, ANAPC4, ANKAR, ANKIB1, ANKRA2, ANKRD11, ANKRD13C, ANKRD17, ANKRD26, ANKRD36B, ANKRD44, ANKS6, ANO7, AP1G2, AP3M2, APBA3, APOO, ARAP3, ARFGEF1, ARHGAP23, ARHGAP29, ARHGAP33, ARHGEF16, ARHGEF25, ARHGEF40, ARID1B, ARID4A, ARMC9, ARSA, ARVCF, ASAP1, ASB3, ASCC3, ASNS, ASRGL1, ATAD5, ATF7, ATG12, ATG16L2, ATG4A, ATL2, ATOSB, ATP11A, ATP13A2, ATP6V0A2, ATP8B2, ATPAF2, ATRIP, ATXN2, ATXN7L1, AVIL, B4GALT3, BABAM1, BAG2, BAG4, BAIAP2, BBS5, BCAS2, BCAS3, BCKDHB, BCL9, BCO2, BDKRB1, BEND6, BET1, BICD1, BICRA, BIN1, BIRC5, BLTP1, BLZF1, BMP1, BNC2, BPNT1, BPTF, BRCC3, BRD10, BRIP1, BRME1, BTBD10, BTC, BUB3, BZW2, C19orf12, C1QTNF1, C1QTNF12, C4orf36, C8G, CAB39L, CACNA1G, CACNB4, CALML4, CAMSAP1, CAPN10, CAPN15, CAPRIN2, CAPZA2, CARD9, CASKIN1, CATSPER1, CAVIN3, CBFB, CBS, CC2D1B, CC2D2A, CCDC106, CCDC125, CCDC146, CCDC157, CCDC30, CCDC74A, CCDC82, CCDC88B, CCDC9B, CCNB1, CCNL2, CD59, CDC14A, CDC42BPA, CDHR3, CDIP1, CDK20, CDKL3, CDYL, CELF1, CENPA, CENPT, CEP120, CEP126, CEP192, CEP350, CEP70, CEPT1, CES4A, CFAP119, CFAP44, CHIC1, CHM, CHPT1, CIAPIN1, CIART, CIBAR1, CIMAP1B, CKLF, CLASRP, CLBA1, CLCN2, CLDN15, CLEC16A, CLHC1, CLK4, CLN3, CLSTN3, CMAS, CMTM7, CNKSR1, CNOT10, CNTNAP1, COBLL1, COL1A1, COL4A1, COL4A4, COPG2, COQ3, COX11, COX6C, CPNE8, CRBN, CREB5, CRMP1, CSE1L, CSNK1G1, CSPP1, CTNNBL1, CTPS2, CTTNBP2, CWF19L1, CXXC4, CYB5R2, CYFIP2, CYP2R1, CYTH1, DAG1, DBF4, DCAF11, DCAF8, DCST1, DCTN1, DCXR, DDHD1, DDR2, DDX31, DDX39A, DDX42, DDX55, DDX56, DDX60L, DELE1, DENND2D, DENND5B, DENND6B, DEPDC7, DFFB, DGKH, DHX15, DHX29, DHX33, DHX40, DIAPH2, DIP2B, DIS3L, DLG3, DMD, DMXL1, DNAH14, DNAJB2, DNAJC2, DNAJC4, DNHD1, DNM1L, DOCK5, DOLPP1, DPCD, DPH5, DPY19L2, DPY19L4, DRC8, DSC2, DTNB, DUS2, DUSP28, DUT, DYNC2LI1, DZIP1, E2F7, ECHDC2, EDC4, EDEM1, EEF1A1, EEIG2, EFCAB13, EGLN2, EHBP1L1, EHMT1, EIF2AK4, EIF2S3, EIF3J, EIF4A1, EIF4G3, ELF3, ELN, EML5, ENAH, ENO3, ENTPD4, ENTREP1, EP400, EPB41L5, EPGN, ERCC4, ERI2, ERN1, ESYT3, ETNK1, ETV1, EVA1B, EVA1C, EVI5, EXO5, EXOC6B, EXOSC2, EYA4, FAAH, FAM111A, FAM120C, FAM13A, FAM151B, FAM161B, FAM171A1, FAM204A, FAM217B, FAM234B, FAM24B, FAM3C, FANCD2, FANCI, FAR2, FAT4, FBH1, FBRSL1, FBXL19, FBXL6, FBXO42, FBXO48, FBXW8, FCSK, FDFT1, FERRY3, FGD1, FGFR1, FGFR4, FIGNL1, FKBP10, FLVCR1, FMNL1, FNIP2, FOXJ2, FOXL2NB, FOXP1, FRRS1, FSD1L, FUZ, GAB1, GABPB2, GALNT13, GANC, GAPDH, GAREM1, GAS6, GATD3, GBP3, GCFC2, GDA, GDPD5, GGTLC1, GIGYF2, GLB1L, GLMN, GLMP, GMEB1, GMPPA, GNB3, GNL3, GON4L, GPAA1, GPANK1, GPAT2, GPCPD1, GPR137, GPR155, GRAMD2B, GREB1L, GRK3, GRK6, GSTM3, GSTT2, GTF2IRD1, GTPBP1, GTPBP2, GUK1, GUSB, GZF1, H2AZ2, HCFC1, HCFC1R1, HDAC5, HDAC7, HDDC3, HDX, HEATR5B, HECTD2, HECTD4, HELZ, HERC3, HFE, HIC2, HIKESHI, HIPK3, HIVEP1, HMBOX1, HMG20B, HMGB4, HMGXB4, HNRNPA1, HNRNPA3, HNRNPR, HOXC6, HPS3, HPSE2, HSCB, HSD17B10, HSF2, HSPA4, HTT, HYKK, HYOU1, IBTK, ICAM5, ICE1, IDH3G, IFI44, IFT140, IFT80, IGF2BP3, IGSF3, IKZF2, IL15RA, IL1R1, IL4R, ILF3, IMPDH1, ING5, INIP, INTS11, INTS2, IPO11, IQCB1, IQGAP3, IRF3, ISL1, ITFG2, ITGB8, IZUMO4, JAK2, KANSL3, KATNAL2, KATNBL1, KATNIP, KCNH3, KCTD18, KDM1B, KDM8, KHDC1, KHDC4, KIAA0825, KIAA1958, KIF13A, KIF18B, KIF1B, KIF24, KIF2C, KIF3A, KIRREL3, KLHDC4, KLHL2, KLHL24, KLHL4, KLRG1, KMT2E, KMT5C, KNL1, KRIT1, KRT80, KTN1, KYNU, L3MBTL1, LAMA5, LARP4, LBR, LCOR, LFNG, LGR6, LHX2, LIN54, LIPE, LMBR1L, LNPK, LOXL4, LPCAT2, LPIN2, LPXN, LRP1B, LRRC27, LRRC37B, LRRC56, LRRC8E, LRRK1, LSM12, LSM14B, LTV1, LUC7L3, LYN, LYPLA1, LZTS2, MACROD1, MAEA, MAGI3, MAMDC4, MAOB, MAP2K5, MAP3K5, MAP3K7, MAP3K9, MAP4, MAP7D2, MAPK7, MAPK9, MAPT, MARF1, MARK3, MARVELD2, MAST4, MATCAP1, MAZ, MBD1, MBIP, MCCC2, MCM10, MCM8, MCMBP, MCOLN3, MCUB, MDC1, MDN1, MED12, MED23, MEGF6, METAP1D, METTL15, METTL25B, METTL26, METTL2A, MFGE8, MFSD1, MGME1, MICA, MID2, MIGA1, MISO1, MIX23, MKI67, MLEC, MLLT1, MLLT6, MMAA, MMGT1, MMS22L, MNMIP1, MORF4L2, MPHOSPH8, MPST, MRGBP, MRPL38, MRPL55, MRPS18A, MRPS5, MSH5, MST1, MTARC2, MTBP, MTFR1, MTFR1L, MTHFD2L, MTIF2, MTMR11, MTMR2, MTRF1, MUTYH, MYCBP, MYD88, MYG1, MYLK, MYO19, MYO9A, MYSM1, N4BP2, NAA16, NAA60, NAALADL2, NABP1, NAE1, NAGK, NAPB, NBEA, NBPF15, NBPF6, NCBP1, NCOA1, NCOA5, NCOA6, NCSTN, NDC1, NDRG2, NDUFAF8, NDUFV2, NEIL1, NEK11, NELFCD, NEO1, NETO2, NEURL4, NF2, NFIB, NFYA, NHLRC3, NHSL3, NID2, NIPAL2, NIPBL, NLRC5, NME6, NMU, NOL9, NPAS2, NPEPL1, NPR2, NR1H3, NRDC, NRG4, NRXN3, NSRP1, NSUN4, NSUN6, NT5C3B, NUBP2, NUDT18, NUDT22, NUMA1, NUMBL, NUP37, NUP42, NUP62CL, NUP98, OARD1, OAT, OCEL1, ODF2L, OFD1, OPLAH, ORC4, OSBPL6, OSCP1, OTUD5, P2RY6, PACSIN2, PAK2, PALB2, PALS1, PANX2, PAPPA, PARN, PARP10, PARP3, PATZ1, PAXBP1, PCCA, PCID2, PCK2, PCNT, PCNX4, PCSK1, PDCD4, PDE10A, PDE4D, PDE8A, PDK1, PDS5A, PDXDC1, PER3, PEX11G, PEX7, PGAP2, PGGT1B, PHACTR4, PHC3, PHF10, PHF14, PHF21A, PHF8, PHGDH, PHKB, PHTF1, PHYHD1, PIAS2, PIEZO1, PIGB, PIGL, PIGU, PIGZ, PIK3CB, PIKFYVE, PIP4P1, PIR, PITPNB, PKIG, PLA2G3, PLAC8L1, PLCB4, PLCE1, PLEKHA2, PLEKHG4, PLEKHH3, PLEKHN1, PLP2, PLPP1, PLXNB3, POC1B, POGLUT3, POLG2, POLL, POLQ, POLR2A, POLR2J3, POLR3E, POM121, POMT2, PORCN, PPEF1, PPIE, PPIL3, PPM1H, PPM1N, PPP1R11, PPP1R12A, PPP2R2A, PPP2R5B, PPP3CB, PPP4C, PPP4R3A, PPP6C, PPP6R2, PRDM10, PRELID2, PRICKLE3, PRKAA2, PRKAG2, PRKRA, PRKRIP1, PRMT2, PRORP, PROSER2, PRPF40B, PRR14L, PRR22, PRRC2C, PRRX1, PRUNE1, PRUNE2, PSMA3, PSMD2, PSME3IP1, PSME4, PTAR1, PTBP3, PTGES2, PTK6, PTP4A1, PTPN13, PTPN21, PTPRB, PUM1, PUSL1, PYROXD2, QTGAL, QTRT1, R3HCC1L, R3HDM2, RAB2B, RAB6A, RABEP2, RAD17, RAD23A, RAD51B, RAD54L, RALGAPA2, RALY, RAP1GAP, RAPGEF3, RARRES1, RASA1, RASAL2, RASGRF2, RB1CC1, RBKS, RBM12, RBM19, RBM33, RBM42, RBM4B, RBMS3, RC3H1, RCE1, RCOR3, REC8, RELL2, REPS2, REV3L, RFFL, RFWD3, RFX3, RGL3, RGS12, RHBDD3, RHOT2, RICTOR, RIN1, RIOX2, RNF121, RNF13, RNF14, RNF157, RNF182, RNF214, RNF217, RNF8, RNH1, ROBO1, RPGR, RPL10, RPL21, RPL5, RPLP1, RPRD1B, RPS25, RPS6, RPS6KA5, RPSA, RREB1, RRM2, RSAD1, RTEL1, RTN4, RTN4IP1, RTRAF, RUNDC3B, RUVBL1, SAMD10, SAMD13, SAMD9, SAR1A, SAT1, SAV1, SCAF11, SCAI, SCAP, SCFD2, SCML1, SCML2, SCRN3, SCYL1, SDCCAG8, SEC11A, SEC16B, SEC24B, SEC31B, SECISBP2L, SELENOI, SEMA4D, SENP1, SENP6, SERGEF, SERINC2, SESN3, SETD3, SETDB2, SFMBT2, SFXN2, SGK3, SGO1, SH2B1, SH3GL2, SH3TC1, SHC1, SHPRH, SIK1, SIN3B, SIRT7, SKA2, SKIC8, SLC10A7, SLC12A7, SLC15A2, SLC16A6, SLC20A1, SLC22A3, SLC25A14, SLC25A27, SLC25A37, SLC25A44, SLC26A6, SLC29A2, SLC30A3, SLC30A6, SLC31A2, SLC35B4, SLC37A3, SLC38A6, SLC39A1, SLC3A2, SLC41A2, SLC48A1, SLC52A2, SLC5A6, SLC66A2, SLC67A2, SLC68A1, SLC9A5, SLF1, SLFN11, SLMAP, SMAD2, SMARCA1, SMARCA2, SMARCA5, SMARCC1, SMARCD1, SMC2, SMG5, SMG7, SMYD2, SNAPC1, SNAPC5, SNRPD2, SNX14, SNX24, SORL1, SP100, SP4, SPAG4, SPATA20, SPATA6, SPATS2, SPCS2, SPDL1, SPG11, SPHK2, SPICE1, SPINK13, SPNS1, SPRYD7, SPTLC3, SRCAP, SREBF1, SRR, SRRM2, SSBP3, SSTR1, ST3GAL4, ST7L, STAG3, STARD9, STAT6, STK17A, STK33, STOX2, STRBP, STUB1, STXBP4, STYX, SULT4A1, SUN1, SUPT7L, SVOPL, SWT1, SYCE2, SYNC, SYNE1, SYNJ2BP, SYP, SYTL4, TAF1, TAF1D, TANC1, TAPBPL, TARDBP, TASP1, TATDN2, TBC1D10A, TBC1D19, TBC1D5, TBCE, TBCK, TBP, TCEA1, TCF12, TCF7L2, TCN1, TCTN1, TDRD7, TEK, TENT4B, TERT, TEX2, TFB2M, TGFBR1, THADA, THAP6, THYN1, TIMP1, TINF2, TIRAP, TLE2, TLL1, TM2D1, TM2D3, TMBIM4, TMCC1, TMEM107, TMEM131, TMEM144, TMEM150A, TMEM218, TMEM248, TMEM260, TMEM39B, TMEM52, TMEM80, TMF1, TMPO, TNFAIP3, TNFRSF8, TNIK, TNKS2, TNRC6A, TOGARAM1, TOM1L1, TOP3B, TOX2, TP53BP1, TP53INP1, TPGS2, TPM1, TPP2, TPST1, TRABD2A, TRAF3, TRAPPC13, TRAPPC2, TRDMT1, TRIM16, TRIM36, TRIM66, TRIP11, TRIQK, TRIT1, TRMT44, TRNT1, TRPM4, TSC1, TSEN34, TSNARE1, TSPAN3, TSPYL2, TSR3, TSTD1, TTC14, TTC21B, TTC27, TTC31, TTLL3, TTLL7, TUBB6, TUBE1, TUBGCP5, TULP4, TXNDC5, TXNL4A, TYW1, UBA3, UBE2D1, UBE2V1, UBFD1, UBP1, UBR3, UBXN4, UBXN8, UEVLD, UFL1, UGGT2, ULK2, ULK3, UPF3A, UPP1, URB2, USF1, USP24, USP30, USP33, USP37, USP40, USP45, USP54, UTP20, UTP4, VAMP8, VAPB, VEGFA, VIPR2, VIT, VMA12, VPS13A, VPS13D, VPS26A, VPS35L, VPS37A, VPS9D1, VSIG10, VWA7, WASHC5, WBP4, WDFY2, WDR11, WDR24, WDR3, WDR44, WDR46, WDR73, WHAMM, WIPI1, WRAP73, WRN, WWP2, XPOT, XPR1, XRCC6, YEATS2, YLPM1, YY1AP1, ZBTB24, ZBTB35, ZBTB48, ZC3H11A, ZC3H13, ZC3H18, ZC3H8, ZCCHC7, ZDHHC11, ZDHHC16, ZDHHC9, ZFAND4, ZFAT, ZFP14, ZFP64, ZFR, ZFYVE26, ZIC5, ZMAT3, ZMYM5, ZNF101, ZNF133, ZNF142, ZNF165, ZNF177, ZNF185, ZNF202, ZNF214, ZNF236, ZNF254, ZNF280C, ZNF30, ZNF304, ZNF319, ZNF333, ZNF35, ZNF395, ZNF410, ZNF431, ZNF44, ZNF449, ZNF468, ZNF512B, ZNF517, ZNF521, ZNF532, ZNF561, ZNF580, ZNF589, ZNF600, ZNF618, ZNF630, ZNF646, ZNF671, ZNF692, ZNF714, ZNF740, ZNF749, ZNF77, ZNF778, ZNF782, ZNF805, ZNF821, ZNF839, ZNF860, ZNF875, ZP3, ZSCAN12, ZSWIM5, ZYG11A

Column: 42003_2019_391_MOESM15_ESM.xlsx-comparison_of_siRNA_expts-Unnamed_1
Caption: our dataset and where available, global RNA-seq from EIF4A3 knockdown previously published (Supplementary Data **12**)  Supplementary Data 12
Genes (1220): AAK1, ABCA1, ABCA5, ABCB1, ABCC10, ABCD4, ABHD14B, ABHD18, ABLIM2, ACACA, ACAD11, ACAP3, ACER3, ACSF3, ACSL4, ACTA2, ACTMAP, ACTR6, ACVR1B, ADAMTS10, ADAMTSL4, ADCK1, ADCY3, ADD3, ADGRA3, ADGRE2, ADH5, ADIPOR2, AFG1L, AGBL5, AGL, AGO4, AGRN, AKAP11, AKAP17A, AKAP8L, AKR1A1, AKT2, ALDH6A1, ALG13, ALG8, ALKBH8, ALS2CL, AMD1, AMMECR1L, AMT, ANAPC5, ANKDD1A, ANKEF1, ANKLE1, ANKRD10, ANKRD13D, ANKRD18A, ANKRD28, ANKRD33B, ANO10, ANO8, ANXA4, AP1S3, AP4B1, APBB2, APBB3, APPBP2, ARB2A, AREL1, ARF6, ARFGAP1, ARFIP1, ARHGAP11B, ARHGAP26, ARHGAP45, ARHGEF10L, ARHGEF17, ARHGEF37, ARHGEF7, ARID2, ARL16, ARMCX4, ARRDC1, ARSG, ASAH1, ASB9, ASPH, ASPHD2, ATAD1, ATE1, ATF7IP2, ATG13, ATG2A, ATP11B, ATP2B4, ATP7B, ATP8B3, ATXN3, ATXN7L3, AURKB, AVL9, AZIN1, B3GALNT2, B4GALNT4, B4GALT4, BAG5, BAP1, BAZ2B, BBOF1, BBS9, BCAT1, BCKDK, BCL2L1, BCL2L12, BCL9L, BCLAF3, BCS1L, BFSP1, BIRC6, BKGD, BLTP3A, BMF, BMP2K, BOD1, BOK, BORCS7, BRCA1, BRD8, BRWD3, BTBD19, BTN3A2, BUB1B, C1QTNF3, C1orf159, C21orf58, C22orf39, C4BPB, C5orf24, C8orf58, CABP4, CACNB1, CAD, CAMK1, CAMKMT, CAMSAP2, CAPN12, CAPS, CASD1, CASP1, CATSPER2, CBLB, CBX3, CCAR2, CCDC107, CCDC112, CCDC138, CCDC15, CCDC171, CCDC18, CCDC191, CCDC32, CCDC57, CCDC91, CCHCR1, CCNE2, CCNG1, CCNO, CD47, CDADC1, CDC25C, CDC42SE1, CDCA3, CDK10, CDK11A, CDK5RAP1, CDKN2A, CDKN3, CDON, CEACAM19, CELF4, CEMIP, CENATAC, CENPI, CENPV, CEP135, CEP162, CEP250, CEP295, CEP43, CEP57, CEP57L1, CEP72, CEP83, CEP95, CERKL, CGAS, CHKB, CHTOP, CHUK, CIP2A, CIZ1, CLASP2, CLCN5, CLDND1, CLIP4, CLOCK, CLTCL1, CMTR2, CMYA5, CNIH4, CNN2, CNOT8, CNTNAP3, CNTROB, COA4, COA8, COG3, COL25A1, COL4A3, COL4A5, COL7A1, COPS4, COQ6, COX18, CPEB3, CPLANE1, CPNE1, CRCP, CREBZF, CRTC2, CRYBG3, CSAD, CSKMT, CSNK2B, CSTF3, CTNND1, CTRL, CUL7, CUTA, CYB561, CYB5R4, CYBC1, CYLD, CYP2U1, CYRIB, D2HGDH, DAP3, DBT, DCAF15, DCLK2, DCTD, DDHD2, DDT, DDX19A, DECR1, DENND1A, DENND2B, DENND4A, DEPDC4, DERA, DHFR, DHRS12, DHRS3, DHX32, DIABLO, DIAPH3, DIDO1, DIP2C, DIS3L2, DLG4, DMAC2, DMPK, DMTN, DMXL2, DNAAF9, DNAH17, DNAJB4, DNAJB6, DNAJC25, DNASE1, DOCK1, DOCK6, DOP1A, DPF1, DPH6, DPH7, DPP7, DPP8, DRAM1, DRC3, DSN1, DTX3, DUS4L, DVL3, DYRK2, DZIP1L, E2F8, ECM1, ECT2, EDEM3, EEF1B2, EFCAB7, EHD3, EHMT2, EIF2B4, EIF2D, EIF3B, EIF3M, EIF4B, EIF4E2, EIF5, ELAPOR1, ELL3, ELOVL6, EMC1, EMSY, ENOX1, ENTPD6, ENTREP3, EPG5, EPHA5, ERAP2, ERBIN, ERCC3, ERCC5, ERCC6L2, ERMAP, ERMARD, ERO1B, ESD, ETAA1, ETFBKMT, ETNK2, ETV2, EXD2, EXOG, EXOSC9, EZH1, FABP3, FAM107B, FAM124A, FAM13B, FAM13C, FAM163A, FAM184B, FAM227B, FAM76B, FANCA, FANCE, FANCL, FANCM, FARP2, FAXC, FBF1, FBXL13, FBXL4, FBXO10, FBXO22, FBXO9, FBXW11, FCHSD1, FDXACB1, FGD4, FGGY, FHIP1B, FKRP, FLNB, FLVCR2, FMNL2, FNTA, FOXJ3, FOXP2, FRYL, FUOM, FYN, GAB2, GABRA3, GALE, GALNT3, GAPVD1, GAS7, GBA2, GCA, GCAT, GCH1, GDAP2, GEN1, GFUS, GHDC, GID8, GINS3, GLA, GLCCI1, GLRX3, GLS2, GLT8D2, GLUL, GLYR1, GNPDA1, GOLGA4, GOLGB1, GOPC, GPATCH8, GPNMB, GPR137B, GPR161, GPSM2, GRAMD1A, GRB10, GRIK2, GSK3A, GSTO2, GSTZ1, GTF2H2C, GTF2IRD2, GTF3C1, GTPBP3, GTPBP4, H2AX, HACE1, HAUS2, HAUS4, HCFC2, HDAC6, HDHD2, HEATR1, HEATR6, HEG1, HEMK1, HERC4, HESX1, HHAT, HIGD1A, HINT1, HIRA, HIVEP2, HLA-F, HMCN1, HMGN1, HNRNPD, HNRNPH1, HNRNPLL, HOXA10, HOXD8, HPS4, HR, HSD11B1L, HSF2BP, HSPBAP1, HUWE1, HYI, ICA1, IDI1, IDUA, IFIH1, IFT172, IFT81, IGFLR1, IGFN1, IKBKB, IKZF5, IL17RC, IL1RAP, IL36R, IL7R, INO80E, INPP5B, INTS7, IQCH, IQSEC2, IRF2BP2, IRF7, ISCU, ISOC2, ITGA6, ITPR1, ITPRID2, JKAMP, KANK2, KANSL1L, KANSL2, KAT5, KAT8, KAZALD1, KCNK2, KCTD20, KDELR2, KDM3A, KIDINS220, KIF15, KIF27, KIF7, KLC2, KLC4, KLHL20, KLHL27, KLHL28, KLHL42, KLHL5, KMT2C, KNTC1, KRT10, KRT86, KYAT1, L2HGDH, LAMC3, LARS1, LCA5L, LDB1, LGALS9B, LGTN, LHX6, LIN7B, LLGL1, LNPEP, LPAR1, LPCAT4, LPIN3, LRIF1, LRRC1, LRRC28, LRRC69, LRRCC1, LRRN1, LSR, LUC7L, LYPD1, LYSMD4, M6PR, MAGIX, MAML1, MAP2K2, MAP3K10, MAP3K6, MAP4K5, MAPK12, MAPK8, MAPKAPK5, MAST1, MAST2, MATN2, MBD4, MBLAC1, MCEE, MCM3AP, MCM9, MCMBP, MCRS1, MCTP1, MDH1B, MECOM, MED13, MED25, MEGF8, MELK, MELTF, METRN, METTL21A, METTL22, METTL25, METTL27, METTL5, MGA, MICAL1, MIER3, MIGA2, MINDY1, MINK1, MIS18BP1, MLH3, MLLT10, MLX, MME, MON1A, MORN4, MOV10, MPDU1, MPHOSPH9, MPPE1, MRFAP1, MRPL22, MRPL24, MRPL3, MRPL9, MRPS6, MRTFA, MSLN, MST1R, MTCL1, MTERF2, MTERF4, MTG1, MTMR12, MTO1, MTRR, MXI1, MYBBP1A, MYL5, MYNN, MYO16, MYO1B, MYO1E, MYOCD, N4BP2L2, NAA35, NAB1, NAGS, NAPEPLD, NAT9, NAXD, NBEAL2, NBPF3, NCAPD3, NCDN, NCK1, NCOA2, NCOA7, NCS1, NDE1, NDOR1, NDUFA13, NDUFAF5, NDUFAF7, NEDD1, NEIL2, NEK4, NEXN, NFAT5, NFATC2IP, NFKBID, NGLY1, NHS, NIN, NIPA2, NIPSNAP3B, NISCH, NLE1, NLRX1, NMNAT2, NNT, NOL8, NOP2, NOP56, NPC1, NPHP3, NPR3, NR2C2, NRF1, NRIP3, NSMAF, NSMF, NSUN5, NT5C2, NTMT1, NTPCR, NUDT13, NUDT2, NUP133, NUP155, NUP54, NUS1, NXPE3, OAZ3, OBSCN, OCIAD2, ODR4, OGA, OGFOD3, OLA1, ORC2, ORC5, OSBPL1A, OSBPL7, OSGEPL1, OSTC, OTUD6B, OXLD1, PABPC4, PAICS, PALM, PAOX, PAPLN, PAQR3, PARP14, PARP9, PATJ, PAXIP1, PCGF3, PCM1, PCNX1, PCSK4, PDE2A, PDE4DIP, PDE8B, PDLIM7, PDXK, PES1, PEX13, PEX16, PEX5, PFDN5, PGAP3, PGGHG, PGM2, PHB1, PHEX, PHF11, PHF19, PHF3, PHIP, PHLDB3, PHTF2, PHYKPL, PI4KA, PICK1, PIDD1, PIGF, PIGN, PIGQ, PIGW, PIK3C2A, PIK3R2, PILRB, PIMREG, PITPNM2, PKD1, PLA2G12A, PLA2G6, PLAGL1, PLCD1, PLCG1, PLEKHG2, PLEKHG5, PLEKHM1, PLEKHM2, PLK4, PLS3, PLXNA3, PLXND1, PMEPA1, PML, PNKP, POFUT3, POGLUT1, POLDIP3, POLI, POLM, POLR1B, POLR2B, POLR3GL, POMZP3, POT1, PPARGC1B, PPFIA3, PPIA, PPIG, PPIL4, PPM1K, PPOX, PPP1CB, PPP1R12B, PPP1R16A, PPP1R35, PPP2R2D, PPP3CC, PPP4R3B, PPRC1, PRDM2, PREPL, PRICKLE4, PRKAB2, PRKCB, PRKCE, PRKDC, PRKX, PROC, PROSER1, PRPF19, PRPF39, PRPSAP2, PRR3, PRRC2B, PRSS36, PRX, PSAP, PSMB4, PSPC1, PTGR1, PTK7, PTP4A3, PTPN18, PTPN23, PTPRG, PUM2, PVR, PWWP2B, QDPR, QRICH1, QSOX1, R3HDM1, RAB11FIP3, RAB34, RABGAP1, RACK1, RAD1, RAD51AP1, RAD52, RAF1, RALGPS1, RANBP17, RAP1GDS1, RAPGEF4, RARRES2, RASA2, RASD2, RASGRP1, RBBP7, RBBP9, RBIS, RBL1, RBM15, RBM23, RBM28, RBM6, RBP5, RBPMS, RCBTB1, RDH5, RECQL4, REPIN1, RERE, RETREG2, REXO1, RFNG, RFX1, RFX5, RGP1, RGS14, RHOBTB1, RHPN1, RIF1, RINT1, RMP64, RNF146, RNF166, RNF207, RNF215, RNF24, RNFT1, ROBO2, ROGDI, RPAP1, RPGRIP1L, RPL22L1, RPL29, RPL7A, RPP38, RPRD2, RPS27, RPS6KA3, RPS6KC1, RPS9, RPTOR, RPUSD1, RSKR, RSPH3, RTKN, RTTN, RUNX2, RWDD2A, SAAL1, SACM1L, SAFB2, SAMD11, SAMD4A, SAMHD1, SARM1, SBDS, SBF1, SCARF2, SCG5, SCNN1A, SCUBE3, SDHB, SDR42E1, SEC22A, SEC24C, SEC61A2, SEMA3A, SEMA4G, SENP2, SERINC3, SESTD1, SETD4, SETMAR, SFSWAP, SGCE, SGPL1, SH2D5, SH3PXD2B, SH3YL1, SHFL, SHLD2, SHROOM1, SIK2, SIRT2, SKP2, SLC12A2, SLC12A8, SLC15A4, SLC19A2, SLC22A15, SLC24A1, SLC25A17, SLC25A3, SLC25A30, SLC25A45, SLC27A1, SLC29A3, SLC30A4, SLC30A7, SLC33A1, SLC33A2, SLC35D4, SLC35E2B, SLC35G1, SLC37A4, SLC38A1, SLC38A7, SLC39A8, SLC43A1, SLC4A11, SLC66A3, SLC6A15, SLC9A8, SLF2, SLIT2, SLX4, SLX4IP, SMARCAL1, SMC5, SMPD2, SMPD4, SNAP25, SNAPC3, SNED1, SNRK, SNURF, SNX17, SNX19, SNX27, SORBS2, SOS1, SPAG1, SPAG9, SPART, SPATA24, SPATA33, SPEF2, SPIDR, SPIN1, SPINK13, SPOCD1, SPPL2A, SRA1, SRGAP3, SRSF10, SRSF2, SRSF6, SSX2IP, STAC, STAT2, STK11, STK17B, STK25, STK4, STRIP2, STRN3, STXBP5, SUB1, SUGP2, SUPT3H, SUPT5H, SURF1, SURF2, SV2C, SYBU, SYCP2, SYNE2, SYNPO2, SYT11, SZT2, TACC1, TADA3, TAF15, TAF3, TANGO2, TANK, TAPT1, TARS2, TATDN3, TBC1D12, TBC1D22A, TBC1D8, TBK1, TBXAS1, TCAF1, TCAIM, TCEAL3, TCF19, TCFL5, TCOF1, TCTN2, TDRKH, TEDC1, TENM2, TES, TESMIN, TEX9, TFPT, TGFBRAP1, THAP2, THBS3, TIA1, TLCD2, TLE6, TLN2, TM2D2, TM9SF4, TMBIM6, TMCO4, TMEM116, TMEM134, TMEM170A, TMEM190, TMEM222, TMEM230, TMEM234, TMEM245, TMEM259, TMEM267, TMEM42, TMEM53, TMEM67, TMEM86B, TMLHE, TMSB4X, TMTC3, TNFRSF10C, TNFSF10, TNK2, TNNI3K, TNRC6B, TNS2, TOM1L2, TOP6BL, TOR2A, TP53I13, TPI1, TPM3, TPM4, TPPP, TPT1, TRAM2, TRAPPC2L, TRERF1, TRIM22, TRIM39, TRIM68, TRIP12, TRMT10B, TRMT13, TRMT6, TRPC1, TRPM7, TSEN15, TSG101, TSPAN12, TSPAN4, TTBK2, TTC17, TTC23, TTC28, TTC5, TTC9C, TTF2, TTLL5, TTYH2, TUBG2, TUBGCP6, TWIST2, TXNRD3, U2SURP, UACA, UBA5, UBE2L3, UBE3A, UBLCP1, UBR1, UBR5, UBXN6, UCHL5, UFD1, ULK4, UNKL, UPRT, UQCC2, UQCRH, URGCP, URI1, USP19, USP25, USP31, USP34, USP38, USP42, USP47, USP48, UST, UTRN, VDAC2, VEZT, VMP1, VOPP1, VPS13B, VPS16, VPS41, VSIR, VTI1A, VWA8, WASHC2C, WDFY3, WDR19, WDR26, WDR31, WDR45, WDR59, WDR6, WDR62, WDR76, WHRN, WNK2, WSCD1, XPC, XPO6, XRN1, XYLB, YIF1B, YWHAB, YWHAE, ZBTB14, ZBTB25, ZBTB49, ZC3H14, ZC3H4, ZCCHC10, ZCWPW1, ZDHHC13, ZDHHC20, ZDHHC21, ZDHHC8, ZER1, ZFC3H1, ZFP69, ZFP90, ZFYVE16, ZFYVE27, ZKSCAN1, ZKSCAN7, ZMIZ2, ZMYM2, ZMYM6, ZNF107, ZNF138, ZNF148, ZNF18, ZNF189, ZNF205, ZNF207, ZNF219, ZNF239, ZNF263, ZNF283, ZNF300, ZNF311, ZNF32, ZNF343, ZNF354B, ZNF383, ZNF384, ZNF397, ZNF419, ZNF444, ZNF461, ZNF506, ZNF513, ZNF518A, ZNF527, ZNF548, ZNF562, ZNF584, ZNF592, ZNF605, ZNF620, ZNF655, ZNF674, ZNF7, ZNF717, ZNF75A, ZNF774, ZNF780A, ZNF783, ZNF789, ZNF81, ZNF827, ZNF841, ZNF883, ZRANB1, ZSCAN20, ZSCAN32, ZSWIM7, ZSWIM8, ZWINT, ZZEF1

Column: 42003_2019_391_MOESM15_ESM.xlsx-comparison_of_siRNA_expts-Unnamed_2
Caption: our dataset and where available, global RNA-seq from EIF4A3 knockdown previously published (Supplementary Data **12**)  Supplementary Data 12
Genes (1205): AAR2, AASDH, ABCA3, ABCB8, ABCC3, ABCF2, ACACB, ACAD8, ACADVL, ACBD4, ACOX3, ACSL5, ACTR1B, ACTR8, ACYP1, ADAM10, ADAM9, ADAMTS6, ADAMTSL5, ADARB1, ADCY6, ADGRB2, ADGRD1, ADGRL2, ADIRF, ADPRM, ADRA1B, AFF3, AFG2A, AGBL1, AGFG1, AGPAT4, AGTPBP1, AHDC1, AIRIM, AKAP13, AKAP9, AKT1, ALAD, ALDH3B1, ALG2, ALKBH1, ALMS1, AMDHD2, AMOT, ANAPC1, ANK3, ANKHD1, ANKLE2, ANKMY1, ANKRD13B, ANKRD16, ANKRD29, ANKRD36, ANKRD42, ANKRD9, ANO4, ANP32B, ANTKMT, AOX1, AP1G1, AP2A2, AP2B1, AP4E1, APH1B, AQR, ARFGAP2, ARHGAP22, ARHGAP32, ARHGEF12, ARHGEF19, ARHGEF4, ARID1A, ARID3A, ARMC8, ARMH3, ARRB2, ARSJ, ASB1, ASCC2, ASL, ASPM, ATAD2B, ATF2, ATG10, ATG16L1, ATG2B, ATG5, ATM, ATP11C, ATP5F1B, ATP8B1, ATP9B, ATR, ATXN2L, ATXN7, AUTS2, AXIN2, B3GNT9, B4GALT2, B9D1, BAG6, BBS10, BBX, BCAP29, BCAT2, BCL2L11, BCLAF1, BDH1, BECN1, BICC1, BLOC1S6, BLTP2, BLTP3B, BMI1, BORA, BORCS8-MEF2B, BPHL, BRCA2, BRD9, BRICD5, BTBD1, BTBD3, BTBD9, C16orf46, C18orf54, C1QTNF6, C1orf174, C1orf50, C2CD2L, C2CD5, CACNA1C, CACNB2, CADPS2, CALD1, CAMK2G, CAP2, CAPRIN1, CARD8, CARF, CASK, CASP8, CATSPERB, CBLL1, CBX7, CCAR1, CCDC14, CCDC150, CCDC183, CCDC24, CCDC25, CCDC66, CCDC78, CCDC88A, CCDC93, CCM2, CCNH, CCSER1, CD46, CDAN1, CDC27, CDH12, CDIN1, CDK13, CDK20, CDKAL1, CEBPZ, CELSR3, CENPF, CENPH, CENPO, CEP112, CEP170, CEP290, CEP41, CEP44, CEP63, CEP78, CERT1, CES1, CFAP410, CFAP69, CHDH, CHL1, CINP, CIRBP, CKAP2, CKAP5, CLASRP, CLCC1, CLCN7, CLDND2, CLMN, CLPTM1, CLSPN, CLSTN1, CLTA, CLYBL, CMTR1, CNBP, CNOT1, CNRIP1, CNTRL, COBL, COL16A1, COL27A1, COLGALT2, COP1, COPB2, COPZ2, COQ8B, CORO6, COX6B2, COXFA4L2, CPNE2, CPSF7, CRB1, CREB3L2, CREM, CROCC, CRY2, CSF1, CSNK1E, CSPG4, CTC1, CTH, CTNS, CTTN, CUL9, CXorf38, CYB561A3, CYB561D1, CYP20A1, CYP39A1, DAAM1, DAPK2, DCAF1, DCAF10, DCAF17, DCLRE1C, DCUN1D2, DDIT4, DDR1, DDX11, DDX59, DECR2, DEDD, DEF8, DENND1B, DENND4B, DENND6A, DEPDC1, DEPDC5, DERL3, DGKE, DGLUCY, DHTKD1, DHX35, DIAPH1, DICER1, DKK1, DKK3, DLG2, DMAP1, DMTF1, DNA2, DNAAF19, DNAAF4, DNAH5, DNAJC16, DNAJC19, DNAJC27, DNASE1L1, DOCK4, DOK1, DPAGT1, DPH2, DPY19L1, DRAM2, DST, DUS1L, DUSP23, DYNC2H1, DYNC2I1, DZANK1, DZIP3, EBF1, ECSIT, EED, EEF1AKMT1, EEF2K, EFEMP1, EGLN1, EI24, EIF1AD, EIF2B5, EIF3E, EIF3K, EIF4G1, EIF4G2, EIF5B, ELF2, ELMO1, ELP2, ENGASE, ENSA, EOGT, EP300, EPB41L3, EPC1, EPHA6, ERBB4, ERCC6, ERMP1, ERRFI1, ESCO2, ESPL1, ESYT2, ETFDH, ETS1, ETV4, EXOC3, EXOSC10, EXOSC8, EYA3, F12, FAHD1, FAM120A, FAM135A, FAM149A, FAM161A, FAM169A, FAM219B, FAM241A, FANCB, FANCG, FANK1, FASTK, FBLN2, FBXL16, FBXL5, FBXO11, FBXO38, FBXW10B, FBXW7, FCHSD2, FEZ2, FGD6, FGFR3, FHL2, FIP1L1, FLII, FLOT1, FLYWCH1, FNBP4, FOLR1, FOXK2, FOXM1, FRAS1, FSD1, FUT8, G2E3, GABBR1, GALK2, GALT, GARNL3, GARRE1, GART, GATA6, GATD1, GCDH, GCN1, GDPD1, GDPGP1, GGCX, GGT5, GIGYF1, GK5, GLIS1, GLS, GMIP, GNB1, GNPDA2, GOLGA2, GOLM2, GOLT1B, GORAB, GOSR2, GPATCH2L, GPBP1, GPR108, GPR141, GPR180, GPX3, GRB14, GSTA4, GSTT1, GTF2IRD2B, GTF3C2, GTSE1, HACL1, HAGHL, HBP1, HCN3, HDAC8, HDIP1, HDLBP, HEATR5A, HELLS, HEXB, HEXD, HHIP, HINFP, HJURP, HLA-A, HM13, HMG20A, HMGN5, HNRNPA2B1, HNRNPH3, HNRNPM, HORMAD1, HOXB9, HPS1, HPS5, HS2ST1, HSD17B6, HSF4, HSPA12A, HSPD1, HYCC2, IARS1, ICA1L, IDNK, IFI27L1, IFNGR1, IFT122, IFT46, IFT88, IGSF1, IKBKE, IL13RA1, IL18R1, IL20RB, IMPA1, IMPA2, INCA1, INPP5E, INPPL1, INTU, IPO4, IPPK, IQCK, IRAK3, IREB2, IRF9, ISYNA1, ITGA7, ITGAV, JAG2, JMJD1C, JMJD8, KAT6A, KATNAL1, KBTBD3, KCNT2, KCTD3, KDM1A, KDM5B, KIAA0753, KIAA1328, KIF11, KIF18A, KIF2A, KIRREL1, KLC1, KLF2, KLHL17, KLHL22, KLHL35, KRABD3, KRT15, KSR1, L3MBTL1, LAMA3, LAMP2, LARP1B, LAT2, LCN12, LDAH, LDHA, LDLRAD4, LGR5, LHFPL2, LIN37, LIN7C, LMBR1, LNX1, LOXL3, LPAR2, LPP, LRCH3, LRIG2, LRRC24, LRRC37A, LRRC37A3, LRRC49, LRRC7, LRRFIP1, LSG1, LTBP1, LUZP2, LYPD6B, LZTR1, MACF1, MAGI1, MAMLD1, MAP2K4, MAP3K12, MAP3K7CL, MAP3K8, MAP7D1, MAPDA, MAPK15, MAPK8IP3, MAPKBP1, MARK2, MARVELD1, MAST3, MATCAP2, MAVS, MBD5, MBNL1, MCAT, MCF2L2, MCM4, MCM6, MCOLN2, MCTP2, MCU, MDM4, MED11, MED14, MED15, MED16, MED4, MEIS1, METTL13, METTL17, METTL8, MFN1, MFSD12, MFSD8, MGAT1, MIA3, MICALL2, MIEF1, MIF4GD, MINDY3, MIOS, MKRN2, MLKL, MLXIPL, MON1B, MON2, MPDZ, MPI, MPPED2, MROH1, MROH6, MRPL20, MRPL48, MRPL52, MRPS22, MRPS30, MRRF, MSN, MSTO1, MTARC1, MTF2, MTFP1, MTFR2, MTHFD2, MTHFR, MTMR1, MTMR14, MTR, MYCBP2, MYLIP, MYO18A, MYO5C, MYPN, MYRF, NAA40, NABP2, NADK, NAIF1, NAIP, NARS2, NAV3, NBN, NBPF4, NCAPH2, NCKAP5L, NCOA3, NCOR1, NCOR2, NDFIP2, NDUFAF6, NDUFS8, NECTIN3, NEDD9, NEK1, NEK7, NEMP1, NF1, NFATC4, NFKBIL1, NICN1, NINL, NIPSNAP2, NIT1, NKAPD1, NKTR, NMD3, NMT2, NOD1, NOL6, NOSTRIN, NPDC1, NPHP4, NQO2, NR0B1, NRBP2, NRCAM, NRG1, NRP2, NSMCE2, NT5C3A, NUDT6, NUP210, NUP58, NUTM2F, NVL, OBSL1, ODF2, OMA1, OPHN1, ORC4, OSBPL3, OSBPL8, OSBPL9, OSTM1, OXR1, P2RX5, PACC1, PACRGL, PACS1, PAK1, PALD1, PANK2, PAPOLA, PARD3B, PARP16, PARP2, PARPBP, PARVA, PASK, PC, PCBD2, PCGF1, PCK1, PCMTD2, PCNX2, PDCD10, PDE10A, PDE3A, PDE5A, PDHX, PDIA4, PDIA5, PDPR, PDZD2, PEX1, PEX3, PGAP1, PGBD1, PGS1, PHB2, PHETA1, PHF1, PHF12, PHF20, PHF7, PHKA2, PHKG2, PHLPP2, PHYH, PI4KB, PIF1, PIGG, PIGT, PIGX, PIK3CA, PIK3R4, PIP4P2, PIP5KL1, PITRM1, PJA1, PKN2, PLAAT3, PLAC1, PLCB2, PLCD4, PLEKHA1, PLEKHG3, PLEKHH1, PLEKHM3, PLOD2, PLXNB1, PMS1, PNISR, PNPLA8, POLE2, POLG, POLK, POLN, POLR1C, POLR2C, POLR2J2, POLR3D, POMT1, POP5, POU6F1, PPAN, PPAT, PPCS, PPFIBP1, PPHLN1, PPIL2, PPIP5K1, PPIP5K2, PPM1M, PPP1CA, PPP1R13B, PPP1R2, PPP2R3C, PPWD1, PRCP, PRDM5, PREB, PRG4, PRIM2, PRKAG1, PRKCD, PRKD1, PRMT9, PROS1, PROSER3, PRR14, PRR5L, PRSS53, PRXL2B, PSD3, PSMD11, PSTK, PTK2, PTMA, PTPMT1, PTPN2, PTPN4, PTPRS, PTS, PUS7, PYCARD, QKI, QRSL1, QTMAN, RAB24, RAB28, RAB3IP, RABGGTB, RAD51C, RAD54B, RAI14, RALGPS2, RANBP3, RAPGEF1, RAPGEF2, RAPGEF6, RARS2, RASA4B, RASEF, RASSF7, RBCK1, RBL2, RBM4, RBMS2, RBPJ, RCBTB2, RDM1, RECQL5, RELA, RELCH, REPS1, RESF1, REV1, REX1BD, RFC3, RFX2, RGL1, RGPD1, RGS20, RHOG, RIBC2, RIMKLB, RIPOR1, RLF, RLIG1, RLIM, RNF149, RNF170, RNF212, RNF34, RNF41, RNFT2, ROCK1, RORC, RPAP2, RPH3AL, RPL23, RPL7L1, RPL8, RPP40, RPRD1A, RPS3A, RPS6KA4, RPS8, RRAGB, RRP15, RSL1D1, RSRC2, RSRP1, RTN2, RUFY3, RUSC2, RWDD2B, SACK1A, SALL1, SAMD12, SAMD4B, SAMD8, SANBR, SAP30BP, SAXO6, SCAF4, SCAF8, SCAMP5, SCFD1, SCMH1, SCRIB, SCRN1, SCYL3, SDSL, SEC23A, SEC24D, SECISBP2, SEMA3F, SEMA6C, SENP3, SERHL2, SERINC4, SERPINE2, SET, SETD6, SETD9, SFI1, SFT2D2, SFXN4, SGIP1, SGMS1, SGSM3, SH3D19, SH3GLB2, SH3RF2, SHARPIN, SHF, SHLD1, SIGMAR1, SIK3, SKIC2, SLC10A3, SLC12A6, SLC12A9, SLC16A4, SLC1A4, SLC25A19, SLC25A40, SLC25A43, SLC26A11, SLC27A3, SLC29A1, SLC2A8, SLC30A5, SLC30A9, SLC35A3, SLC36A4, SLC38A3, SLC38A9, SLC41A1, SLC47A1, SLC49A4, SLC4A7, SLC67A1, SLC7A11, SLC8B1, SLC9B2, SLC9D1, SLCO1C1, SLK, SMAP2, SMARCD3, SMG1, SMIM8, SMUG1, SNAP47, SNAPC4, SNRNP27, SNRNP40, SNRPA1, SNX13, SNX21, SOCS4, SORBS3, SOS2, SPACA6, SPAG16, SPARCL1, SPATA6L, SPEG, SPG7, SPIN3, SPINT1, SPOPL, SRBD1, SRP54, SRRM1, SRSF7, SSBP2, SSH3, SSR3, ST3GAL3, ST6GALNAC2, STAG2, STARD4, STAT5A, STAU1, STK11IP, STK16, STK3, STK40, STN1, STRA6, STX16, STXBP5L, SULF1, SUPT6H, SUSD1, SVEP1, SYCE1L, SYNCRIP, SYNE3, SYNGAP1, SYNRG, SYT17, SZT2, TACC2, TAF1A, TAF4, TAF9, TAMM41, TANGO6, TAOK2, TARBP1, TARS3, TASOR2, TATDN1, TBC1D17, TBC1D23, TBC1D32, TBC1D4, TBCEL, TBL1X, TC2N, TCEANC, TCERG1, TCF25, TCIRG1, TCP11L2, TDRD3, TECPR1, TEDC2, TENT2, TEP1, TEX10, TFB1M, TFPI, TGFB3, TGS1, THAP12, THAP5, THOC2, TIAL1, TLCD3A, TLE1, TLK1, TLR4, TM7SF2, TMA16, TMC6, TMCO1, TMEM11, TMEM120B, TMEM131L, TMEM132A, TMEM141, TMEM143, TMEM14B, TMEM176A, TMEM243, TMEM250, TMEM39A, TMEM45A, TMEM50B, TMEM68, TMEM8B, TMEM94, TMOD2, TMTC4, TNFRSF1A, TNFRSF6B, TNFSF13, TNKS, TNRC18, TOE1, TOGARAM2, TOP3A, TP53, TP53I3, TPCN1, TPD52L1, TPK1, TPP1, TPRKB, TRADD, TRANK1, TRAPPC6B, TREX2, TRIM24, TRIM5, TRIM65, TRIO, TRIP13, TRMT2A, TRMU, TRNAU1AP, TROAP, TRPM3, TRRAP, TSEN2, TSLIG3A, TSPAN14, TSPAN9, TSR1, TTC13, TTC21A, TTC23L, TTC3, TTC8, TTLL6, TUBD1, TUBGCP3, TULP3, TXNDC16, TXNRD2, TYK2, TYW5, UAP1L1, UBE2Q2, UBE2R2, UBE3C, UBE3D, UBN1, UBR2, UBXN11, UCKL1, UCN, UCP2, UGCG, UMPS, UNC119, UQCC6, UQCRB, UROS, USP2, USP28, USP32, USP35, USP4, USP43, USP49, UTP15, VAMP4, VDAC3, VIM, VIPR1, VMA22, VPS13C, VPS26B, VPS54, VWDE, WASHC4, WDFY1, WDHD1, WDPCP, WDR20, WDR27, WDR41, WDR48, WDR72, WDR90, WDSUB1, WIPF1, WNK1, WNT10B, WWP1, XPO1, XRRA1, YBX2, ZBTB17, ZBTB44, ZBTB8A, ZC3H15, ZC3H7A, ZCCHC2, ZDBF2, ZDHHC14, ZDHHC4, ZFAND2B, ZFP62, ZFP69B, ZFPL1, ZFYVE19, ZFYVE28, ZGRF1, ZKSCAN5, ZMYM1, ZMYM4, ZMYND10, ZNF106, ZNF12, ZNF140, ZNF160, ZNF169, ZNF182, ZNF19, ZNF212, ZNF227, ZNF250, ZNF266, ZNF3, ZNF302, ZNF318, ZNF320, ZNF33A, ZNF346, ZNF37A, ZNF394, ZNF398, ZNF420, ZNF438, ZNF445, ZNF462, ZNF510, ZNF514, ZNF519, ZNF530, ZNF557, ZNF573, ZNF585A, ZNF598, ZNF616, ZNF621, ZNF664, ZNF678, ZNF707, ZNF721, ZNF776, ZNF780B, ZNF800, ZNF83, ZNF852, ZRANB3, ZSCAN22, ZUP1
